Paper: PMC11209973
Source: Rummagene, which extracts columns of genes from supplementary tables. Genes are given as human symbols even where the study used another organism, and not in the table's order.

Column: 12967_2024_5398_MOESM1_ESM.xlsx-Table_S2-Table_S2_Gene_set_was_used_to_assess_the_function_of_phagocytosis_and_tissue_repair_in_Mo_Ams
Genes (16): TNF, AZU1, IL1B, CFP, DNM2, CYBA, ABCA7, IFNG, LYAR, GATA2, IL15, RAB31, TUB, CD47, BCR, MERTK

Column: 12967_2024_5398_MOESM1_ESM.xlsx-Table_S2-Unnamed_1
Genes (8): SPP1, PDGFA, MMP28, MMP8, IGF1, VEGFA, MMP10, TGFB1
